Gene lists read by software from the paper's tables and supplementary files (Rummagene). Names were converted to human gene symbols, whatever the organism studied; row order is not kept.

Genes (23): TMOD1 MYOM1 OBSCN CTNNA1 TGM2 TNNT2 ABLIM1 TNNC1 FLNC SYNPO2 ANK2 MYOT CRYAB DES FHL2 ACTC1 SPTB TNNI3 MYBPC3 TTN LMOD2 MYOZ2 NEB
Column: nihms-1985396.nxml-Table_1-Gene

Paper: PMC11070111
